Paper: PMC12876061
Gene lists read by software from the paper's tables and supplementary files (Rummagene). Names were converted to human gene symbols, whatever the organism studied; row order is not kept.

Column: 41598_2026_35041_MOESM3_ESM.xlsx-BNHL_vs_HBV-Supplemental_Table_1a_Differentially_Expressed_Gene_DEG_List_-_BNHL_vs_HBV
Genes (106): GRIK5 NPIPA5 ZSWIM3 NOTCH2NLA ATF3 ATP8B1 SGK1 VIL1 CDKN1A ZBTB20 KLF6 NFKBID MBOAT1 IRF1 PTPRB EIF4E3 ZNF385D DENND1B SIK1 ANKRD18A PRDM2 PNP SPTB RAB27B SPARC PF4V1 MUC12 OR4F21 KLF10 EXT1 DEFA1B SIT1 GP1BA PDE4D GRM4 ZNF662 KLF7 FFAR3 C14orf132 APOD PPM1L FAM170A IL1A GOLGA6B AHI1 OR4F3 HTRA3 ITGA2B DUSP8 CELSR3 NPIPB6 CSRNP1 CAVIN2 GRIK3 ZDHHC23 PCED1B PKP3 LYPD8 PTPN13 BTBD9 SAXO5 TSPOAP1 TAPBP RAB6B MYOM2 PF4 MEIS1 TSPAN10 PRKAR2B BACH1 NR4A3 PGBD2 NR4A2 GUCY1B1 NR4A1 FHL1 STAC2 H3C15 LMNA MGLL PRKCG YES1 EPHA4 CD226 DUSP5 EGR2 HBG2 PER1 PPBP H2AB1 SLC6A13 SLC25A52 NOS1AP PRPH2 FAM50B PCYT1B MEIS2 TREML1 ITIH4 MEF2B ASAP2 ZNF407 LTBP1 TIAM2 PREX2 M1AP

Column: 41598_2026_35041_MOESM3_ESM.xlsx-BNHL_vs_HBV-HDV-Supplemental_Table_1b_Differentially_Expressed_Gene_DEG_List_-_BNHL_vs_HBV_HDV
Genes (21): ZG16 RNF17 PTPRB FAM90A26 LYPD8 HS6ST2 CCDC73 TAS2R8 PROKR1 SLC44A5 TSPAN10 CTAG2 C1QA OR4F3 NPIPA3 NMNAT2 TJP1 M1AP FRMD5 AMPD1 NPIPB6

Column: 41598_2026_35041_MOESM3_ESM.xlsx-BNHL_vs_HD-Supplemental_Table_1c_Differentially_Expressed_Gene_DEG_List_-_BNHL_vs_HD
Genes (413): POM121C SRCAP MBD6 PARP3 ZBED1 UBN1 SLK DAAM1 TP53RK BOD1L1 PRR14L ZNF335 WASHC2A WIZ ERC1 KSR1 SYNGAP1 TAOK3 ZNF236 CHERP TET3 FBRS CD180 HCFC1 POU6F1 PRKCSH KAT6B ATN1 PHC1 PRMT2IP NAV1 MED15 CHCHD6 ZNF296 ABCA2 MOCS3 AKNA YBX3 PRDM2 CC2D1A NIPBL TET2 RUNX3 SETD1B MINPP1 MYO5A ARHGEF5 THRAP3 PRRC2B NCOA1 DUSP8 CCDC124 AKAP13 SFSWAP CCR2 ZNF512B USF3 NIN INTS1 POLR2A FMNL1 ABL1 LRP5 CLIP2 HIVEP1 CCDC141 PALM2AKAP2 RRAS PLEC TSHZ1 SDK2 KLF5 AIG1 CCDC88B PCDHGA9 HSF1 KATNIP GOLGB1 TNRC6A PRR14 CHD4 MICALL1 SPECC1L FOXO4 SAFB MACF1 CIC ADCY9 YAE1 MNT NCOR2 PRR12 ASF1A GOLGA2 CIZ1 ZNF628 PHF21A ZNF414 ERLIN1 CELSR3 SF3A2 NOTCH1 ANKS1A RSF1 CDK12 ZFP36L2 GATAD2A CREBBP PKD1 EIF5B FXYD5 PPAN-P2RY11 BBX CDK4 SP2 PRRC2C ZNF865 FADS2 RMI1 PROSER3 BCORL1 ARID1B SAMD12 HSPA2 SPEN NCOR1 DBR1 ATG2A CAMTA2 IFIT1 COQ5 ZYX MAP3K10 SMARCA4 BCL9L TRRAP NPRL3 CCDC120 C3orf62 ZC3H11B TPM1 ARHGAP11A PRP4K EP300 GPATCH8 ZNF608 DNAAF2 CCL3 KCNMB3 MAP7D1 ZHX3 PEAK1 MYO9B TNFSF10 ITPR3 MAST2 SH3BP1 PHLPP1 NBPF12 CUX1 CMIP KLHDC1 SRRM2 PPP1R9A RNFT2 SPTBN2 PLBD2 MBD5 ICE1 KMT2E APC LRRFIP1 MIDN ZNF646 HNRNPUL2 PHRF1 SELENON CNOT12 TTN RNPEPL1 CD1D L1CAM NOL4L CKS1B CA11 NFE2L1 MTCL1 EML6 MINK1 PCNT PPARGC1B SKI CASZ1 LACC1 MAML2 CAST AP5B1 ARID4A TNRC6C TASOR2 NCOA6 NR1D1 FANCF BCDIN3D SMG6 SDR42E1 UTRN ZEB1 SIPA1L3 CASP8AP2 ATAD5 TRAK1 PPP1R13B ZFP30 YLPM1 PPP1R9B KIF21B HIVEP3 GATM FLNA ARHGAP31 TBC1D9B RAPGEF1 BICRA CNOT3 BCR BRCA2 KBTBD7 ZNF106 CCDC88C IL1B HIPK2 IQCN RNF213 CAPN15 ODF2 MYH9 TAF1A NAPEPLD ZNF70 PSMA5 EP400 HYLS1 NPIPB5 CEP250 RESF1 SCAF1 KTN1 SIT1 SYNPO MAP4 BAZ2A SAP130 AHNAK ADD2 H2AJ SYNE2 TTC28 CRTC3 TRIO PACS1 PPDPF TMEM14C FOXK1 LRRC37A TNRC6B RTP4 BBIP1 SLC25A23 ZMIZ1 ENG TTYH3 MPRIP GCC2 TCOF1 DLGAP4 ACTN4 GSE1 GPATCH4 KIAA0319 TNRC18 KIF1C MLLT1 DYNC1H1 OBSCN ABL2 RSPH3 NSRP1 MYBPC2 EPPK1 WASHC2C ALMS1 CEP126 NFATC1 HIC2 CELSR2 NFE2L3 SORBS3 CORO2B MED31 ASH1L TMEM140 AKAP9 ZZEF1 LUZP1 PLCH2 KMT2B MAST3 MRPL58 SLC4A5 WNT16 ATXN2L USP42 FSD1L NCKAP5L IRS2 TLR10 CLSTN1 LRRC37B GTSF1 INPP1 ZNF318 ZNF319 DNAJC4 KLHL3 KMT2D UBR4 TMEM63C TAF3 UNG ARHGAP32 RIN3 GAB2 ARHGEF11 AMER1 TLN1 ZBTB20 BCOR TRERF1 GTF2F1 FOXP4 STARD9 TGFB1 MAZ TAF15 BRD4 SETD1A NOP53 SPTAN1 ZNF358 HLA-DQA1 AHDC1 MLXIP SRRM1 THBS3 CAPS PHF2 NFIC RREB1 AAK1 TCF20 ENOSF1 RAI1 DNAH1 RARA PREX1 KMT2C CCR6 ARMCX4 CEP164 PPP1R18 CEP350 CLIP1 NAT1 EPN1 RTF1 BDP1 TCF7 SON UBE2T PEX11B INF2 FURIN VKORC1L1 PHACTR4 SPTBN1 KMT2A IRAK1 RPS6KA2 PRICKLE1 SIPA1 MRTFB FOXRED2 BTBD2 IGFBP4 ASAP1 ZNF572 WNK1 CHD3 LRRC8A SH3KBP1 POM121 ZBTB4 VAMP1 EIF4G1 PEG10 DTX4 ROCK2 VEGFB ARID1A CD200R1 HIVEP2 LARP1

Column: 41598_2026_35041_MOESM3_ESM.xlsx-BNHL-B-D_vs_BNHL-Supplemental_Table_1d_Differentially_Expressed_Gene_DEG_List_-_BNHL_HBV_HDV_vs_BNHL
Genes (25): ADAMTS1 TSPAN10 HTRA3 FOXD4L5 TMEM74B PCDHB2 AKR1E2 NPIPA3 C11orf96 PTPRB CXCL8 SNX7 TMEM52 CCL3L1 P3H3 M1AP LIMS3 KLB PPIAL4E PPIAL4D LDHC NPIPA2 CTXN1 ADORA3 RSPH10B

Column: 41598_2026_35041_MOESM3_ESM.xlsx-BNHL-B-D_vs_HBV-Supplemental_Table_1e_Differentially_Expressed_Gene_DEG_List_-_BNHL_HBV_HDV_vs_HBV
Genes (55): IL1A SLC6A13 FOXD4L5 C11orf96 FFAR3 TAPBP PCYT1B RAB6B ADORA3 NPIPA2 ELAPOR1 SPTB MEF2B SNX7 NOTCH2NLA PPIAL4E CXCL11 ERVV-2 NOS1AP HBG2 VIL1 AKR1E2 CCL3L1 TMEM74B SLC22A14 LMNA HAVCR1 NPIPA3 TJP1 CXCL8 RSPH10B DEFA1B DMD PKP3 OR4F3 NPIPA7 KLB PRKCG PCDHB2 GSTT2B WASL OR4F21 STAC2 GRIK5 ZFP69 SRGAP1 ST6GALNAC5 TIAM2 P3H3 PPIAL4D MUC12 ADAMTS1 ZNF385D PREX2 CD1D

Column: 41598_2026_35041_MOESM3_ESM.xlsx-BNHL-B-D_vs_HBV-HDV-Supplemental_Table_1f_Differentially_Expressed_Gene_DEG_List_-_BNHL_HBV_HDV_vs_HBV_HDV
Genes (34): KLB P3H3 SNX7 TMEM74B ADAMTS1 PPIAL4D OR4F3 CTXN1 FBLL1 HK2 NPIPA2 H2AB1 RSPH10B ASPM CFAP43 FAM90A26 LGALS1 ADORA3 PPIAL4F RNF17 CXCL8 KBTBD12 CTAG2 ANKRD18A PCDHB2 LIMS3 C11orf96 PPIAL4E CCL3L1 ZNF257 AKR1E2 SLC22A14 STAC2 UBASH3B

Column: 41598_2026_35041_MOESM3_ESM.xlsx-BNHL-B-D_vs_HD-Supplemental_Table_1g_Differentially_Expressed_Gene_DEG_List_-_BNHL_HBV_HDV_vs_HD
Genes (570): PACS1 C3orf62 USF3 UTP14A NIPBL EPN1 ZSWIM9 ZNF628 FLNA SP2 ASXL2 ZNF106 RIPOR1 TAF6 RTF1 ROR1 SRCAP RFC1 LOXL4 CBFA2T3 ARHGEF18 KLF16 CD74 CRY1 C21orf91 P3H3 TTC28 BICD1 ZRSR2 RAPGEF1 ABCA3 TRIQK TNRC6A GRID2IP UHRF1 CARD11 TNRC6B ARL3 FOXP4 ZNF496 WIZ SIPA1 CD300LB MPHOSPH8 TMED3 NCOR1 NR1D1 BCORL1 KSR1 NCKAP5L ZNF610 CHERP DNMBP CFAP43 TCF3 SPEN ZNF574 FOXRED2 PHLPP1 H2AB1 NOP14 SART1 SMC3 CHD4 LRP5 ABL1 UPF2 PLA2G4A DCTN1 SULT1A4 UPF3A USP42 CEP350 FBRS PEAK1 UBC SUPT6H AKAP9 TNRC18 UTRN TK2 ADORA3 MNT L1CAM ADAMTS1 NAV2 TPM1 LZTFL1 NFE2L1 ZFP30 MAP4 CCDC116 BPTF POU5F1 SLC66A3 NOTCH1 FXYD5 PPDPF KMT2A MAP4K4 ZNF646 TET2 PALM2AKAP2 CRAMP1 KIF21B IKZF3 RSL1D1 ADAR RPS6KA2 NACC1 SMARCC2 VMP1 NAT1 ZNF865 C11orf96 KIAA0319 FASN CDK12 HTRA3 ARID4B STK10 CNOT3 THBD ANKRD11 EIF5B NUCB1 HNRNPU ICE1 ZMIZ1 KCNC4 GOLGB1 TMX3 NFATC1 NIN GOLGA4 ORC5 CDK11B SMG6 MARK4 CREBBP UBN1 CLIP2 GK TNRC6C KIF1C MYH9 CD22 SH3YL1 THRAP3 POM121 TARBP2 CUX1 CADM2 AP3D1 NPRL3 SKI CLDN7 HYAL2 ZEB1 CCDC124 CLEC4A RSF1 DBR1 PGM2L1 LRRFIP1 EEA1 GTF2F1 DISP3 ADD2 RREB1 SNCB PRMT2IP INTS1 SYNPO ZNF8 PRKCSH MAVS MLLT1 HDGFL2 NLRP3 MAP7D1 AKT1S1 HIPK2 IFNGR1 ATN1 ZHX2 OSTC STARD9 ECI2 ZNF592 PRRC2B CDC42BPB PPP1R13B MAST3 PREX2 GOLGA3 AKR1E2 NPIPA7 MEF2B MAP3K10 ASH1L ALMS1 TMEM106B RIN3 KCNMB3 PBXIP1 CENPF ZNF236 CRACD PRDM2 PRR12 HDAC7 HDAC5 SYNE2 ARID1B RFX1 ZNF362 ZFTA PRR14L HIVEP3 PPIAL4F ACTN4 SELENON ERC1 BID MLXIP ZMIZ2 NFIC GSE1 ATXN2 ODF2 C18orf54 NDUFB6 RLIG1 TPR ZNF296 ETV6 KATNIP SRRM1 AFF2 SPTBN2 TASOR2 MET WNK1 CAMTA2 RUNX3 TGFB1 ZMYND8 CMIP TLN1 BBX SF3A2 RNF40 CHTF8 TNNI2 NCOR2 KAT6B CHD3 SMARCA4 TAOK3 MRTFB TRIO SCAF1 CASP8AP2 CADM1 ZNF609 ARHGEF12 BICRA CEPT1 FOXK1 LARP1 SIPA1L3 DENND1C PON2 FIRRM SPATS2 PAK4 WASHC2C PCDHGA9 DYNC1H1 HCAR3 GTF2IRD1 MAZ SF3A1 MATCAP2 STING1 CC2D1B KMT2B CAST PCNT MBD5 DLGAP4 CRTC3 ARID4A APC FKRP KMT2E BCOR KLB LRRC37A SAMD4B FANCF INVS RAI1 ABL2 SLC25A20 AGAP2 DARS2 OAS3 TET3 ZC3H4 ACIN1 ZYX BCL9L WASHC2A ITPR3 CIC HUWE1 GNAS TCOF1 TTN AKAP12 IQCN SLC9A1 DNASE1L3 LRRC8A RABL6 MLLT6 YBX3 TICAM1 SETBP1 PTCD1 MAML1 HNRNPUL1 INF2 CCDC88C NFIX SLC2A9 JADE2 AKNA DSTN ZFHX3 USF2 ANKS1A ASF1A PPIAL4E PRDX3 ERVV-2 PABPC3 POU6F1 YLPM1 SON FMNL1 ILK SPTBN1 PPA2 SLC25A23 CAPN15 MIDEAS ADM2 ZBTB4 ARMCX4 KANK2 ZNF608 TRAK1 R3HDM2 CCR2 EP300 CCL3L1 BOD1L1 HSD11B1L ZKSCAN5 SETD1B PTPRB SPTAN1 SETD2 BMP1 SRGAP2 TIMM8B SLC40A1 HIVEP1 TAF3 TAPBP POLR2A EIF4G1 KANK1 PLSCR1 BDP1 PHACTR4 CXCL8 COQ5 FURIN CEP250 ADAP2 TMEM140 TBC1D9B PPP1R9A ATXN2L SH3KBP1 RNPEPL1 MIB2 GPATCH4 PRPH2 NSRP1 MTCL1 ARID5B TBC1D4 GIT1 ABR BCR POT1 SMARCA2 PRRC2C SLC38A11 BTBD2 PPP1R9B ADCY9 PLEC SPECC1L RESF1 ZNF257 CARNMT1 LRRK1 CLIP1 PCDHGB1 ROCK2 REXO1 CCDC88B RASA4 MAST2 FAM186B ZNF358 NSD1 ZC3H13 SNX7 SIK2 TMEM14C CEP295NL AHNAK UBASH3B BAZ2A PHF12 NCOA6 PRP4K HSF1 GPATCH8 RAD50 TRERF1 EEIG2 HNRNPUL2 TCF7 UPF1 KTN1 MED15 CLUH PARP3 PCDHB2 MPRIP SLC5A5 POM121C ASAP1 ATRX GRK5 KMT2C MYO18A RBAK TLR10 LIMS3 TM6SF1 TXNDC16 TRRAP RNASEH2A BRD4 MGRN1 HIVEP2 SRRM2 CYB5R1 TSHZ1 TM7SF3 MSMO1 NOLC1 CEP131 TMEM64 GIMAP5 GCC2 NOP53 PTTG1IP AKAP13 ZFP36L2 RBM19 GATAD2A ARV1 UBTF FYCO1 NCOA1 MINK1 ZBTB7A PHF21A TRIM50 IL1B ARID1A CC2D1A OBSCN PRKD2 KIF5C INPP5D PHRF1 TMEM44 RPRD2 YIPF5 ASAP3 LOC730098 PLXNA4 CRYZ LOXL2 PHF2 MAML2 HNMT ZNF566 PABPC1 RAI14 SAFB SETD1A IRAK1 ORAI2 ZBTB20 CCL3 PBX3 MBD6 H2AJ SAP130 BMP8A CCDC141 HCFC1 TOP1 GOLGA2 FAM193A MAP3K11 FOXD4L5 ELAPOR1 ZNF777 ITGAD DEFA1B MYO9B CIZ1 CD1D CNDP1 SYNGAP1 NBPF12 KMT2D RNF213 SCAF11 SAMHD1 SSH1 TCF20 MICALL1 ZBTB38 VEGFB CASZ1 GIMAP2 RARA PLBD1 DDX19B MACF1 EP400 CLSTN1 PITPNM2 PAX5 TAF15 SH3BP1

Column: 41598_2026_35041_MOESM3_ESM.xlsx-HBV_vs_HBV-HDV-Supplemental_Table_1h_Differentially_Expressed_Gene_DEG_List_-_HBV_vs_HBV_HDV
Genes (43): ZNF385D FFAR3 PCYT1B IL1A CTAG2 TNFRSF19 VIL1 SPEF2 HBG2 RAB6B RNF17 FAM90A26 DEFA1B GRIK5 PHKA1 CFAP43 PRKCG SLC6A13 CXCL11 OR4F21 GSTT2B GRM4 SAXO5 PKP3 NPIPA7 NOTCH2NLA TAPBP FBLL1 H2AB1 KLF6 MUC12 PRPH2 ZNF662 AMPD1 ANKRD18A GOLGA6B ERVV-2 NOS1AP TJP1 MEF2B NPIPA3 SPTB COQ6

Column: 41598_2026_35041_MOESM3_ESM.xlsx-HBV_vs_HD-Supplemental_Table_1i_Differentially_Expressed_Gene_DEG_List_-_HBV_vs_HD
Genes (527): ATF3 CEP350 ZSWIM1 SDK2 ARRDC3 MINK1 MMD INVS CCDC124 PLBD2 DMXL2 STARD4 CSNK1G2 MAP3K10 MICALL1 CHD3 NFKBIA KLF6 POLR2A PHC1 ZMYND19 SPARC CCDC120 HCFC1 PTPRB TAF6 NSRP1 CDK12 SLC2A13 BOD1L1 POM121 LMTK3 CENPF ZNF280C ZDHHC19 MAP4 TRIQK OR4F21 VEGFB PRPH2 NOP53 ZNF853 SGK1 PEAK1 TCF7 KMT2A DUSP5 CCDC116 FAM193A IGFBP4 ARL3 DNMT1 MPHOSPH8 ZC3H13 CCDC88C H3C15 RPL7L1 IL1A DNM1 NRAS ARHGEF11 SRGN CSAD ARID1B PRRC2B EP400 SELENON MLXIP ZYX WASHC2C ROCK2 CAPS ZNF570 DHX34 HDAC5 OR4F3 CDK11B SF3B2 BICRA WNK1 OLFML2A HNRNPUL1 CABLES2 FXYD5 MRTFA GOLGA4 BCL9L REXO1 PABPC1 PPP1R9B FZD3 TLE5 F13A1 BCORL1 MBD3 ZC3H18 NEDD8-MDP1 ACIN1 YRDC SIPA1 GTF2F1 CASP8AP2 SLC4A5 RAB6B RSRP1 KTN1 PABPC3 TNRC6B BTBD2 DENND1B MAZ SCX ZNF318 ZNF777 UBN1 CD22 ATXN2L SH2B2 PDGFD PML ZNF106 MIB2 DYNLT3 PUS1 TCF3 PACS1 TPR CNOT3 MBOAT1 MAP3K11 OBSCN SPTBN2 NCF1 NEFH IL17RA USP42 THRAP3 STOM KCNMB3 PRKCG HDGFL2 PPP1R13B TESPA1 PPRC1 SUPT6H CIC SYNE2 NIBAN3 CEP250 EIF4G1 PSD4 CLIP2 TRIM50 SF3A2 TNRC6C ZSCAN22 PGM2L1 PRR14L CEP131 MS4A7 MED25 GSE1 MARK4 IL1B C14orf132 HAVCR1 ZNF385D ZFAT RAI1 SLC8A1 ZFHX2 ADAMTS6 HLA-DOA LRRC70 NFKBID RNF44 PTCD1 PTPN13 SOD2 SNCB BAZ1B RAI14 ZC3H7B SRRM2 NR1D1 RIMBP3B LDHC PTGS2 VIL1 SETD1A POM121C DENND1C SMARCA4 ACTN4 ARL15 GUCY1A1 EPHB6 RAB27B DFFA MAST3 SETD1B INPP5D AKAP9 TAF15 ADD2 KRI1 ZNF557 SLC22A23 TCOF1 HDLBP ZHX3 JADE2 NPIPB4 ARSD PCYT1B TUBB1 PPIAL4F PMS2 NOTCH1 CLU ZSWIM9 ID2 MAML2 ZNF296 SRCAP GPATCH4 CORO2B ZC3H4 CBFA2T3 PROS1 KLC2 BRD4 PRKAR2B FOXK1 FURIN RAD50 NCOR1 PIK3R2 SART1 MTCL1 ODF2 WAS POU2F2 RBM10 TAF3 C1QA CFL2 TMEM52 SRGAP2 IWS1 RFC1 CFAP43 PROSER3 LRRFIP1 FLNA GRAMD1A NCOA6 ITPR3 GNAS HYAL2 ITGA2B MED18 MACF1 HTRA3 TAF4 ABCD1 ENOSF1 DTX4 SF3A1 HES1 CIZ1 GOLGA3 UBTF WASHC2A DMTN NPIPA5 TSPAN9 RABL6 YES1 ANKRD11 PITPNM1 CCL3 ZNF646 BMP8A IFT54 RNPEPL1 PPBP TTC3 MYOM2 MYO9B ARHGEF18 ABL1 PHRF1 PPDPF WIZ PLEC ZFP30 TREML1 PF4 IRAK1 BMP1 SLC5A3 YLPM1 PHF12 TSHZ1 FMNL1 NIN LAX1 MAP7D1 CD74 PRRC2C EPM2AIP1 UBE2O BCR CAMTA2 RGS2 SPTB INF2 ZNF574 STON2 STIP1 ZNF629 CDKN1A ATAD3B ZNF592 GUCY1B1 SPTAN1 CADM2 RSL1D1 PHACTR4 MYO18A ALG10B ARMCX4 CLSTN1 FILIP1L RBM6 AHDC1 MRI1 MAML1 TCHP CAST ATAD5 HIVEP3 CXCL8 NPIPA3 NIPBL ITGB3 KMT2B SORBS3 NCOR2 GLI1 TRIP11 RORA FAM186B FAM222A F2R MPRIP ZNF107 VHL GP1BA SPECC1L TICAM1 LCN8 TMEM94 ZNF598 APC CREBBP ALG14 SPTBN1 CAVIN2 PTPN23 HBG2 MBD6 C9orf72 SULT1A4 DLGAP4 MMP17 H2AB1 CA11 ASAP2 CXCL5 CRYZ EIF5B BRPF1 SPEN NFE2L1 PGAM5 ARHGEF5 BPTF ZNF486 ZNF628 RFX1 HBA1 ARID1A LARP1 KAT6B SH3KBP1 PRR14 PRKCSH BCOR SCAF1 GOLGA2 UTP14A PDE4D RNF40 ZRSR2 ANKRD13D GPATCH8 TNRC6A NUMA1 TTYH3 PDE5A FFAR3 USF2 ZNF512B UHRF1 H3-3B TMEM44 NEK8 POU5F1 MLLT6 NPIPA2 SLC40A1 GIT1 CHERP SIPA1L3 NAMPT BDP1 JAG2 MGLL CCDC137 SELENOO GATAD2A ICE1 CARD11 RNF180 NFIC CNDP1 MFAP3L NFATC1 FRS2 TTC14 AP3D1 HNRNPUL2 KMT2D SH3BP1 NOS1AP CRTC1 GIPC3 CAPN15 SRRM1 GCC2 CC2D1A SNX22 WARS2 SAFB SYNPO TCF20 TSC22D3 ACAN INTS1 PALM2AKAP2 HSF1 POU6F1 RESF1 RGS1 NPRL3 MAP1S NR4A1 ZNF358 KIF14 RHOB GOLGB1 TLN1 ATN1 EGR2 LTBP1 MED15 MLLT1 TAOK2 LOC730098 ENG MYPOP PRR5L ZNF865 RIPOR1 ARHGAP45 EIF4E3 LRRC37B AKNA EP300 RUFY1 TGFB1 RIN3 NOTCH2NLA DNAJC4 PPARD PTP4A1 TOX2 FOXP4 TOP1 ZSWIM4 NOLC1 ZMIZ1 CC2D1B RSPH10B RHOBTB2 TESK1 SYNGAP1 KIF1C MYH9 SAMTOR CD226 CMIP DCUN1D1 PDGFC PRR12 FBRS ZNF480 RTF1 DIAPH3 PHF2 L3MBTL4 WDR5B PPIAL4D NBPF1 UACA

Column: 41598_2026_35041_MOESM3_ESM.xlsx-HBV-HDV_vs_HD-Supplemental_Table_1j_Differentially_Expressed_Gene_DEG_List_-_HBV_HDV_vs_HD
Genes (492): APC NIPBL SKI CDK11B REXO4 RAD50 TCF7 IL1B DENND1C RNF44 GNL3L CCNK NCOR2 CASZ1 GRK5 CEP250 FOXK1 ZMIZ1 UACA HDGFL2 SLC2A13 CAMTA2 ZNF296 MYH9 RAPGEF1 RPRD2 PCNT TET3 MTCL1 PACS1 UTRN PHLPP1 GPATCH8 DNAH1 ATG2A DCTN1 TLN1 ZNF608 GTF3C1 REV3L AP5B1 LRRFIP1 ABCD1 WIZ SIPA1 CREBBP SF3B2 LRRC37A CC2D1A CLIP1 BICRA SMG6 HSF1 RFX1 CHD8 STK10 CHERP ZNF592 SPECC1L HNRNPUL1 NCOR1 FLNA MBD6 MAP3K11 ZNF777 ASH1L ZNF646 PALM2AKAP2 PRRC2C MBD3 MRTFB ZNF70 DYNC1H1 CRTC1 TAF3 GOLGA2 RARA GRAMD4 ARHGAP45 USF3 PRDX3 ZBED1 TMEM94 RUNX3 TNRC6A KMT2E HUWE1 POLR2A AP3D1 AMER1 MYO9B PHKA1 PLEKHG2 SF3A2 HDAC5 EVI2A SAMD4B ASAH1 AFF3 SLC25A20 ARHGEF18 ZC3H18 THRA NOM1 KMT2D RPS27L TRRAP SON GOLGA3 ABR TSHZ1 AKAP13 ZNF496 ZNF318 YLPM1 BTBD2 SP2 PRRC2B PRR12 KMT2B AFF1 ADD2 GATAD2A ERC1 BDP1 VEGFB PITPNM2 RREB1 SRRM1 MACF1 ZKSCAN5 TCOF1 BOD1L1 MPHOSPH8 PABPC1 NCOA1 TAOK2 NPRL3 ZC3H13 MLXIP MICALL1 HNRNPUL2 CHD7 CEP20 ARHGEF35 TAF15 CDC42BPB TICAM1 SAFB PRDM2 ZMIZ2 SH3BP1 PHC1 NOP53 TRERF1 ATRX MAML2 TBC1D9B GIT1 CCDC88C EGR1 HIVEP3 BAZ2A RTF1 HIPK2 ATN1 ZFHX3 SETD1A ASAP1 POMZP3 BLOC1S5 PLEC RESF1 RNPEPL1 SMARCA4 GOLGA4 PIK3R2 CNEP1R1 FXYD5 PTCD1 BICD1 TRIO MRTFA CHD3 TRAK1 WASHC2C PEAK1 POM121 HIVEP2 CEP131 PRR14L PDK4 IRS2 THRAP3 NSD1 UPF3A ZNF628 SCAF1 NOLC1 HDLBP PPDPF MYO9A BRD4 ZC3H7B KATNIP PHF2 RSF1 BRPF1 MAP3K10 ZNF598 CAPN15 RSL1D1 KLC2 MBD5 MAP4 CHD4 FASN CCDC124 INF2 INVS BRCA2 CNOT3 INTS1 SRCAP NFIC NOTCH1 ASF1A PBX3 MLLT1 SH3PXD2A PRR14 MYO18A CCL3 BCOR STARD9 MAP7D1 CCDC137 FOXP4 TBL2 LRRC37B SMG7 SART1 WNK1 FBRS SDK2 GTF2F1 CDK12 CORO2B ROCK2 SF3A1 SYNGAP1 SLC66A3 PRP4K PSD4 KAT6B ZNF574 ZHX3 PHF3 ABL1 UPF2 KIF1C PPP1R13B IRF2BPL SRGN MAZ NBPF12 ESF1 SORBS3 CLSTN1 H6PD MED15 DLGAP4 METTL18 KMT2C KMT2A SELENON FYCO1 ZNF282 NOP14 NSRP1 OBSCN PAX5 SMARCA2 MS4A7 KTN1 SETD1B IGF1R ORAI2 SNX29 ITPR3 CDK4 IFT54 SETD5 EP400 JUP NR1D1 MARK4 SRRM2 CUX1 TTC28 TTN TNRC18 LRRC25 ZEB1 BPTF MAST2 BCR TET2 GMFB GCC2 RIN3 RFC1 SAMHD1 ACTN4 RNF40 HIVEP1 CD22 TRIM56 KIF21B PKD1 MYH3 GNAS COMMD8 FAM193A INPP5D BICD2 NPIPB2 MAML1 CCR2 BAZ1B GPATCH4 KSR1 CARD11 TAF4 NFATC1 CEP164 POM121C RNF213 WASHC2A RAI1 UMAD1 ALMS1 TNRC6B AKNA AHNAK DTX4 ADGRE2 AFDN NUMA1 PHF21A BCORL1 ZC3H4 BCL9L EIF4G1 PUS1 NCOA6 UTP14A SPEN TTC3 MAP7D3 SAP130 PHACTR4 CIZ1 PML EIF3CL REXO1 CD74 ARID4A CD200R1 TPR KRI1 ARID4B SUPT6H ZNF512B TRIP11 ARHGAP32 TOP1 GSE1 CLIP2 LRRK1 STOM ARID1B CEP162 ZBTB4 AHDC1 MNT TNRC6C ANKRD11 HECTD4 USF2 JADE2 AKAP9 EML6 GOLGB1 ICE1 RABL6 ARID1A ZNF236 SFSWAP NRIP1 TGFB1 MIDEAS SAMD4A TCF20 CRAMP1 ZYX TMEM14C MICAL3 SLC35A1 ABL2 SARM1 PEG10 ITM2A MTCL2 SYNPO MAST3 ARHGEF5 IRAK1 CMIP PRKCSH SPTAN1 NCEH1 EP300 MINK1 ZNF106 NBPF1 DNAJC4 C21orf91 RBM10 CEP350 PHRF1 NFE2L1 ITPR1 CASP8AP2 USP42 HCFC1 ADAR TMCO6 FMNL1 PPP1R9B SURF6 NSD3 ZFP36L2 SETD2 RGS10 BCL9 DNMT1 HNRNPU ACIN1 ZNF358 MPRIP MAVS CCDC88B MED25 ZNF609 EIF5B FURIN CAST EGR2 ACAA2 NAMPT PTGS2 CEP70 L1CAM CIC ZHX2 C12orf43 LARP1 SLK ATXN2L SIPA1L3 NAV1 FLNB MLLT6 LRRC8A TASOR2 UBN1 NDUFB6 UBE2O SPTBN1 ABCA2 SYNE2 UBTF TBCEL RBM19 SLC7A7 HDAC7 SRPRB ATAD5 CRTC3 ODF2 NIN
